Paper: PMC5563454
Source: Rummagene, which extracts columns of genes from supplementary tables. Genes are given as human symbols even where the study used another organism, and not in the table's order.

Column: gim201726a.nxml--Commonest_causative_variant
Genes (5): KCNQ1, MYBPC3, PKP2, SCN5A, TNNT2
